Gene lists read by software from the paper's tables and supplementary files (Rummagene). Names were converted to human gene symbols, whatever the organism studied; row order is not kept.

Genes (1860): CSTA, SRP19, LNP1, SUCNR1, RBKS, TRMT112, CHCHD1, GMFG, H2AC8, JAM3, STXBP6, MCTP2, FCRL1, PSMA4, TMEM154, ORC1, CYB561D2, ZWILCH, COMMD4, TRAPPC2B, GREM2, DAAM2, SDF2L1, CCL3, TRPC1, SPRY4, SIAH2, CCR9, MOSPD3, TSPAN9, PITX1, MRTO4, NT5C3A, CDK2AP2, IFI27L1, H4C8, GCDH, AIM2, TIMM8A, TMC5, RAB30, STEAP1, MSL3, NOSIP, GTPBP8, SSR4, TRNP1, ANXA2, PSMA7, B9D1, ANKDD1B, TRMO, PMVK, COX7A2, CERKL, CLEC2B, MRPL20, SPNS2, SKA1, ADM, RASGEF1A, PLK1, ZBP1, PCOLCE, GSX2, SLCO2B1, IFI27, GLRX2, ARHGAP23, JOSD2, MRM3, LAMP5, LTB, ZNF572, GPR82, MRPS33, PSTPIP1, ENAM, LIAT1, MRPS2, MBLAC1, NFKBIB, ARHGAP42, ANG, SAMD7, MRPS12, NDUFC2, ADAP1, PRR7, SRPK3, ATP5F1E, CCNB1, ERH, R3HCC1, SH2B2, ABHD14A, NECAB1, RRS1, PCDHGA2, BCL6B, H2AC14, SCN3A, ZNF787, SKA2, COX5B, FOXP2, NME7, GPT2, CHCHD5, RBX1, TRIB1, ANKRD30B, NAV1, EPHA2, LMNB1, SPRN, EAF2, TEDC2, MRPL27, SLC51B, FARSA, AQP3, UQCR11, NME1, PLG, ARPC4, MSC, TPGS1, ALG14, VASN, FKBP7, ZBTB17, PLEKHG5, SLC2A8, WWOX, SMPDL3A, UBL5, PIN1, MAD2L1, ZNF503, IL10, STEAP2, BYSL, HAGHL, ST14, GFUS, PHF23, PA2G4, PNPLA4, SPA17, WFDC2, NHP2, NUGGC, CD1A, H2BC17, TBX15, ARPC5L, EID2, LRMDA, IFITM1, FANCC, PDGFB, POLR3H, RDH14, SEC61B, ZNRD2, C8orf88, RASSF6, LRP2, ANAPC15, KCNQ5, PKM, PIGW, TMEM145, GLRX5, ALG1L2, PFDN6, PPIL1, C1orf122, PCLAF, DIXDC1, CD180, DNAJC6, ELOB, SPC24, GDA, NDUFA11, B3GALT6, HGF, SLIRP, ATP6V0B, H2AC16, POLR1G, FARS2, F2R, C17orf107, TP53I3, CA8, NPIPB2, POLR3B, SH3BGRL2, CA13, DHRS9, DLG3, LIPT2, CCDC167, MAGEH1, FLT1, LCTL, CENPA, PHYHIPL, FA2H, BICDL1, DSCC1, SLC7A11, TLR2, GZMB, BLOC1S4, OSBPL6, UCHL1, SCN9A, PSMA8, ST3GAL4, AR, UBE2N, FAM78B, NAGS, SPATA2L, GAP43, YIF1B, DNAJC12, CYRIB, PCED1B, MYOF, PBK, SP140, CCL25, CRIPT, CHAC2, SLC39A3, MRPL28, NTN1, TM7SF2, NUP37, RUVBL2, GNG8, BLM, FCRL2, BATF2, CHODL, IFNG, MICU2, TALDO1, PSMD8, PTHLH, MAD2L1BP, FKBP11, ABLIM3, HOXB6, HPGDS, TECTA, GCAT, HID1, SLX9, PSMB3, MRPL15, STC2, COPE, NCOA1, ANAPC13, PRICKLE1, PLXDC2, NDUFAB1, CD2BP2, C1D, DNAJC8, PIK3R3, IFTAP, NCBP2AS2, COMMD5, ITGAE, CDCA4, CEP55, RCN3, H2AC6, GNAL, FAIM, SAP30, GINS3, HAUS1, DDX39A, BZW1, PSMD13, EIF1AX, TMEM191B, BMP6, GCSH, RABIF, WDR4, SCIN, CAMK2D, FBXL6, TAFA2, IFITM2, ADAMTS5, LSM4, PAQR4, CHRNA10, CEND1, RNF217, CXCL13, NAA10, E2F1, TRPS1, GMDS, SLC22A31, MRPL47, STS, MILR1, ITGB3BP, CCL4L2, BSPRY, SPCS2, AQP9, CLPB, DTYMK, RPL22L1, MYCBP, LAPTM4B, MED11, AGA, NMB, CYSLTR2, CHIA, PGCKA1, C21orf91, XKRX, MRPL34, TSLP, FOXC1, FBL, HELLS, PLEKHO1, CRLS1, ESPNL, SYNGR3, UBE3D, EIF5A, ASF1A, FDX1, KREMEN2, IMPDH1, F12, ERC2, ATP5MC1, SNRPB, ANXA1, PRELID1, STUB1, TXNDC5, PRADC1, ALG8, TIMM17A, RWDD2B, C1QL4, SLC39A4, ENDOD1, NQO1, CD79B, XRCC4, HMGB2, TST, PPP1R16A, GFI1, MRPL37, FGF8, H1-5, SNX24, CASP3, C1GALT1, MAD2L2, TMEM102, PLAC8, CCNA2, AP1S2, ADISSP, IL12RB1, TMEM70, LMAN2, UQCC4, ZNF653, AJUBA, ATAD3A, NUCB2, PSMB9, PSMG1, MAGOH, FADD, SF3B6, HPDL, LOX, ATP5MC3, CCR5, TRIB3, H1-10, CISD2, SSNA1, RPS19BP1, ECSIT, GSTA4, VPS37B, MYBPC2, HBD, SEC11C, USP6NL, GBP3, LYRM4, NDUFS6, TGM3, YDJC, GAS2, HOXB5, SELENOP, ANKRD6, NTHL1, MAP1B, GPATCH4, GBP5, ZNF239, SEMA3E, EEF1AKMT1, RPA3, TMEM208, DNAJC19, DCTPP1, KCNA3, PCDH18, COA4, RAN, SLC25A19, LOXL2, FIS1, VASP, SNX3, PIMREG, EEF1E1, TMED9, MUC12, CCR2, ZNF511, MRPS26, PPIA, DHFR, BLVRB, BCHE, ABCB9, NEXN, APOO, B4GALNT4, CHST12, AGPAT2, HIP1R, SLC27A5, SELENOW, TUBA1B, CKS1B, LIMD2, ITPA, ZFAND2B, CAVIN1, TRIM2, GALK1, FRMD3, ANP32E, MPP1, SUB1, OR2B6, KIF22, EGFL6, RAPGEF5, SLFN12, CCL1, ANGPTL1, DUT, MYL6, FOXF2, LLGL1, DECR1, ATP5PB, COPS9, SOX4, BCL2L12, WASHC3, TLR4, GFOD2, PARD6A, C8orf82, DNAH8, POP7, ABRACL, PHF5A, LAP3, CFD, GSTO1, CISH, PPP2R3A, POC1A, MYBL2, MRPL11, EXOSC4, METTL25, SCAMP5, PAX3, HMGB1, PMF1, NOP10, TNFSF4, PPCDC, TCERG1L, PSMA2, CASKIN2, MTSS1, CEP70, SUV39H1, TOP1MT, TCL1A, CDKN2A, HES4, MIX23, SYCP2L, SH2D1A, NOP16, XTBD1, FBXO6, BAG1, ALOX5AP, TEX264, C1QBP, MYO5A, SIGIRR, GALNTL6, FCRL4, PXDN, TSEN15, AKAP3, ZNF595, NMRAL1, KCNK1, NRP1, PPP2R1B, BTN1A1, ECE2, FNIP2, ATP5MF, CFL1, MRPL51, GTSF1L, CALHM6, BIK, IL17A, LHFPL3, C3AR1, ERMN, BAG2, FIBP, MRPL13, EPB41L4A, THOC6, PELI2, FJX1, CREM, OTOGL, NAPSA, EMC6, PAX8, TUBB4B, CYB5R4, CD1C, SNAI3, AP2S1, IL12A, DEPDC1B, HS2ST1, SSBP1, SPRYD4, PTS, SETMAR, PPP1R14B, TRIR, LGALS3BP, MANF, PYCR3, OTX1, EXOSC3, SERPIND1, CADPS2, HAPLN3, BTG2, DGCR6L, NETO2, TNFSF11, HSBP1, MCTS1, CCR3, MCRIP1, SPATA45, ZNF704, TOX3, NDUFB6, ZDHHC15, TMTC1, ADAMTS1, COL1A2, CHN1, CHEK1, MRPL41, CDH2, FUOM, POP1, IDO1, LSM10, LSM6, ERICH5, ZSWIM7, CTXN1, BFSP2, EEF2KMT, BNIP1, MON1A, SNRPC, FAP, LIN7A, MATK, LRRC20, HYAL2, ABT1, SDHAF2, GLMN, CA11, SELENOM, ZNHIT2, PSME2, ALG1, PIN4, ZNF233, ZNF688, MSRB1, SDHAF1, UQCC3, RCBTB2, RFC4, WWTR1, TASL, CENPS, EIF5AL1, THEMIS, CALHM1, ACP5, RPIA, PDCL3, RRM2, PNCK, UGT8, TEDC1, CLPP, METRN, HSPBP1, MEI1, KIF6, MED6, TPTE2, MBD3, ZNF524, ZNF681, FCER1G, SRP9, PPM1E, RND3, LSM7, CENPV, JAKMIP2, MRPL52, NCAPG, EFNA4, HRAS, ISG15, MTCH2, PLAC8L1, ADH5, SHCBP1, EMG1, PLD4, FDXACB1, ITGB1BP1, AP1S1, RBM7, COMMD9, ISG20, CALM3, TOMM40, TMEM119, IL6, TMEM9, FAM229B, INHBE, SURF2, LOC102724159, LPAR6, NICOL1, LRRC4C, TMEM243, MEX3D, HMG20B, PCMT1, RANBP1, DOHH, OGG1, PTPRN2, KCNQ2, BID, HSPA5, P2RY1, TSFM, FEN1, CDCA5, DERL3, C16orf54, LENG1, DCTN6, TSR3, ADCK5, CCDC85B, RUMY3, PUDP, COX5A, CENPW, PTRHD1, PMM1, FERMT3, TSTD1, SLC19A1, TIMM13, BMI1, IL19, SLC2A5, ASNS, NDUFB9, GNB4, INSIG1, KCNA2, RUFY4, MYF6, ME1, HMMR, PUF60, PIERCE2, CCL4, HPSE, RHEX, FABP6, ASRGL1, NDUFB3, NUP35, RTN4IP1, MRPL21, ATP5MG, ALYREF, NXT1, CACNB3, SLC35B1, HMGN5, PCBP3, LRRIQ4, FAM174C, MRPL18, TGFBR3, BRIX1, SHMT2, WARS1, TMEM256, RNASEH2A, NAT14, TMEM126A, RRP9, IFT25, RAB33A, SFXN4, KLKB1, ANTKMT, GPRC5D, TRIM21, MRM1, MRPS18C, CDKN2D, H2AC20, ISOC2, TXNDC9, MYDGF, SYCE3, PSMD14, DBN1, EYA1, ERICH3, SNRPG, FKBP2, LSM3, GLIPR2, COMMD8, BANF1, IRS1, PRSS21, MTRES1, HMGN1, TPST2, FKBPL, IGSF8, PLSCR1, TXN, PHB1, CDC6, RNF157, THAP7, TOR2A, KISS1R, CENPM, BCAR3, LLGL2, ARMC6, CES3, TAF1B, IBA57, UBE2C, POLE2, KLHL13, CBR1, MNAT1, ARHGEF19, TMSB4X, RRP7A, LMO3, NEIL3, JUP, GMNN, DNAJC15, MACC1, HOXB2, CREB3, EYA4, KCNRG, IFIT5, TUBA1A, TMEM163, ABCB1, PTPRG, PLEKHJ1, C6orf141, IER3IP1, NANS, SDHAF3, ODC1, EPHX3, SLC6A8, CDKN2C, SNRPD1, ZNF467, DTD1, PTMA, LMO4, GCNT4, RBM42, CORO1A, ZNF714, TIMD4, ULK4, FBXO2, AKAP5, PNP, GEMIN2, EGLN3, PRDM1, PXMP2, DESI1, CYBA, COMTD1, LAMTOR2, DUSP23, ELL2, CYC1, KIFC1, MRPS28, SNRNP27, TXN2, SAAL1, POP4, MAGOHB, TXNDC17, ZNF101, ANXA5, RGCC, SRM, RPP40, NOVA1, CDC20, PKMYT1, CCDC71, MAB21L1, TTC5, FABP5, DCAF13, CYP4V2, ABTB2, C12orf60, TG, KBTBD3, C2orf76, ENG, SHROOM3, MTTP, SGIP1, ALDH2, PI4K2B, RTKN2, PUSL1, RPS12, ADPRHL1, TINAG, CLC, PDIA4, CNIH4, C9orf40, MOB3B, IDH1, FAM111B, CTU1, MRPL12, KCNK6, RIDA, SSR2, KHK, TENT5C, LMO2, CHPF, CEBPB, ERICH2, GSDMD, CCR10, STAMBPL1, DNTTIP1, TRIM31, DNAJC5B, SFXN2, BLOC1S1, KHDRBS2, ABHD11, MPV17L2, SLC2A13, NDFIP1, ITGB8, CDC45, POMC, CD101, DCUN1D5, CACNB2, ERBB4, PSMB6, C6orf52, UBE2F, RAC3, SPATS2L, NLRP7, MND1, XBP1, TMEM132A, ELOC, H4C14, TMEM156, ADCY6, HAPLN1, MRPL4, PLS1, ATP5MJ, MRPL46, HMBS, GTF2F2, ATP9A, TMT1A, MCUB, ZNF577, RETREG1, NAPRT, H3C8, TNS3, TRABD2A, UQCC2, ZNF428, PLEKHG7, IPCEF1, MRPL36, GTF3C6, RPL13A, ABCG2, TMSB10, AVPI1, GMPPA, MCM5, SNTB1, TK1, SNRPE, PYM1, RPF2, MUC13, MCM3, SRPRB, ARPC3, RPS4X, ZNF443, UBE2S, PRELID2, ITPKA, INKA1, ST3GAL5, H4C11, MED30, NCF4, COX7B, INPP5J, MICOS10, NDUFB1, IL18, CCDC88A, MRPS23, SYK, TMEM52B, NDUFAF2, MYLK2, TRIM63, HACD1, GON7, EMC10, PSMB1, SNRPB2, ZNF93, NMRK1, MCM4, DNAJB11, PRCP, ATP10A, ALDH16A1, SPTBN5, SERTM2, RTP4, HOXB7, MRPL22, ACP3, H2AZ1, PNO1, ELAVL4, LGALS14, UBE2E1, VNN1, FRK, PSMC3, NAA38, GPR161, SGO1, ARL3, TMEM53, SLC27A4, POLR1C, TPK1, ADRB2, TIMM17B, SAC3D1, MTLN, RHCG, DGKG, CKS2, PIGR, ATP8B1, ATP5PF, PSMA3, POMGNT2, TXNL4A, MAP2K6, SPON2, GTF3A, AKR1B1, AP5S1, GMPPB, PLEKHA7, JCHAIN, SIX1, APOBEC3B, CCT2, EIF2B2, CCDC12, PTCHD1, KBTBD8, YARS2, NDUFAF1, CENPU, SCML4, FCRLA, DUSP5, NDUFS3, COQ2, ZNF730, MMP7, PCK2, XK, NCAPH2, ZNF835, FGFBP3, RCC1, MIS18A, UPP1, SSC4D, ENY2, KPTN, YEATS4, FBXO5, AUNIP, UBE2M, SPIC, AXDND1, UBE2T, PLCB4, MYH7, EIF4EBP1, ZNF487, RNF180, JSRP1, MRPS31, RFC3, HAUS8, ACRV1, SAMHD1, CIAO2B, SPNS3, DDX49, NDUFS5, SNRPD2, MRPS6, H2AZ2, MRPL44, MRPL1, EVI2A, NEDD8, ROBO3, UHRF1, FSD1, RNASEH2B, ZBTB42, TRAT1, CHMP6, CST3, BCL11A, KIAA0040, RASGRF2, CIAO3, C11orf24, HNRNPAB, B3GLCT, GPN3, ARSD, MEA1, OAZ1, RABEPK, OLR1, DNAJC22, TNNI2, FZD1, PLEKHB1, DLGAP5, GRM8, TOE1, FEZ1, FGL2, CBS, ELOVL7, EBPL, CEMIP2, PAXX, LYL1, LRRC61, RSPH1, SNRNP25, ARF5, VPREB3, C11orf71, SLC25A10, UNC93B1, EHF, BIRC5, PSAT1, AURKA, LAGE3, MEST, SRSF3, GINS2, MRPL40, ADAT3, GNB1L, ARPC1B, GIPC2, TRIP13, THAP12, CHRAC1, TNFSF10, PTRH2, GRAP, SPAG6, CCDC80, EPHA4, PTGER2, HASPIN, DNAJC30, ANO10, SIT1, NDUFB2, RAD51, GALNT5, FCRL5, SUPT3H, MRPS14, E2F2, IFI27L2, CHST15, CNGB3, ALDH1L2, FAM13C, GABRA4, NFIB, ERCC6L, AGMAT, MIXL1, DCXR, AK6, CD200R1, MAIP1, GRWD1, USP44, ALG6, FCAMR, RPL26L1, MTDH, SLC38A5, RLN2, ERP29, UBALD2, ITM2B, NDUFAF4, ATP5MK, XCR1, MRPL14, NOL7, BHLHA15, CD320, GUK1, ZNF80, GALNT3, SLC52A2, SVBP, GTF2E2, SDSL, EFR3B, IMP3, PES1, TOMM40L, MKRN3, ST8SIA5, PTPRQ, EDNRB, KCNK2, LAMB2, CRIP1, CCDC198, RPUSD1, GGH, SLC2A4RG, MOXD1, NSMCE2, CISD3, CDC26, MCAT, SPOCK3, MRPL57, ILF2, TNFAIP8, CMTM8, DUSP12, GIPC1, PRDX2, RAMAC, ZNF154, EBNA1BP2, SEMA3D, SERPING1, LARGE2, PINX1, PTPRK, DOCK3, MAPKAPK3, SNX18, DMAC1, LRRIQ3, COA3, ACTN1, IL17RE, POLR2J, H1-2, RPL41, POMP, IMMP1L, XPNPEP2, MED31, ZWINT, PDF, MRPL54, NT5C1A, APOM, UCHL3, SH2D3A, COA6, NPIPA5, PPP4C, ELAVL2, HILPDA, PARP12, TFB1M, RUSC2, QPCT, TMEM198, TAF12, MNDA, PLAAT4, HNF1B, VAMP8, TBX21, TSEN54, OASL, NDC80, TMEM160, TRUB2, FXN, KCNK13, TIMM10, PAGR1, RELL2, LAMTOR4, CALHM3, ZNF726, SEPTIN4, GNAZ, PROCR, C19orf25, GLYATL2, F2RL1, AURKAIP1, MRPS34, UNC13B, GDAP1, IFITM3, COXFA4L2, TRMT10C, CLEC2D, FAM107B, UQCRFS1, KLF2, MICOS13, RSAD2, AURKB, STMN1, GET3, SHISA8, TRAPPC2L, NGLY1, CHST7, ACVR1B, POLR2G, SAPCD2, RPS9, SF3B5, IFI44, SLC16A6, CCDC124, TUSC2, TMED1, NINL, GBP1, GLI1, PDLIM2, SIVA1, RPP25L, AVEN, EIF6, CLVS1, MESP1, LYLDT1, TMA7, WNT3, RTN2, H2AX, HMOX2, ASGR1, ADGRE1, HSP90B1, CACNA1A, METTL27, CDK1, MYEOV, OIP5, PUS1, PLAAT2, DTHD1, BCL2A1, VPS29, TMEM109, TYROBP, DCBLD1, RFX2, DBI, ESR2, FANCF, RRAS, UBXN8, KIF2C, PTMS, SPTSSB, MPDU1, HMHB1, JAML, HSPA12B, ZNF823, MKKS, GAR1, RASAL2, PDE10A, CCNB2, SRMS, UTP3, BICC1, ELOVL2, LSM5, H3-3A, FTH1, PSMB8, MOCS1, MRPL58, SLC6A9, RECQL4, ENSA, S100Z, EMILIN1, FAM89B, SMN1, ERVV-1, RASGRP3, LANCL2, ITGA11, HMGB3, NXPH4, H2BC9, CD276, PARL, SCAND1, FAM222A, NSMCE4A, GPAT3, MRPL17, SOCS2, KLHDC7B, DTD2, DLGAP1, FRMD5, SLFN12L, ZNF205, SKA3, PTPA, ASPH, PRR19, EBP, WDR41, EXOSC8, GMPR, GLRX, MNX1, ATP5ME, CFAP20, TPD52L1, NPAS4, MAN2A1, NUDT1, PLEKHH3, MTFR2, NUTF2, KIF4A, TRAM1L1, COQ3, PARK7, COX6A1, CIP2A, ALG5, ZNF22, CRELD2, LAG3, POLR2L, ASPHD2, TBL1X, S1PR4, PAFAH1B3, PCDHGA1, HSDL1, MPC2, KIF3C, DIPK1A, PDE8B, TYRP1, PPIB, TSLIG1, ZNF831, GLIS3, COL9A3, HCAR3, NABP2, CD1D, TIPIN, CDK14, MRPS9, ANTXR2, SLC44A1, PPARG, PYHIN1, QDPR, MESD, STEAP1B, ECHDC1, NUBP2, TGIF1, PRMT1, ELP6, APOL6, MRPL23, COXFA4, FBLN5, CNBD1, EDN1, NUDT14, ASS1, COMMD3, LRRC8D, HDDC3, RRAGD, TMSB15A, PRDM13, SELENOK, NDUFA8, FAAP20, MALRD1, SELL, DYNLL1, MYL4, SHOX2, ARK2C, WDR18, SORT1, ZNF771, SRPX, HSD17B10, CHAF1A, BOLA3, PDGFD, TRMT10A, CHMP4C, DPP3, ATP5F1C, PRDX5, CBX2, SPRYD3, CUEDC1, SPTBN2, LRRC31, S100A10, NDUFA12, P2RX1, NRGN, RABAC1, NDUFA6, DDIAS, TWF2, ABCA8, WNT10A, EDIL3, TMEM141, HIRA, LAMTOR1, PTAFR, MAGIX, DNAJC1, OXSM, GEMIN6, FCRL3, DENND5B, SLC4A10, PDE3B, CDKN3, MRPS22, CAMP, IFI35, TRMT61A, RNF25, NUDT4, DHRS3, SLC25A5, RBPJL, BAD, INIP, CCR1, MCRIP2, FTCDNL1, PHF14, STYK1, MRPL48, MTG1, PIR, MELK, SEC61G, RSPH14, GADD45GIP1, IFIT1, ELAC1, LRRC1, UBE2J1, NTMT1, MPG, ISL2, LDLRAP1, SASH1, CAVIN2, POP5, RNASEH2C, NPM3, TSSC4, GALR2, CCND3, SS18L2, CISD1, DERL2, RB1, CHAC1, ITM2C, BCL2L11, TMEM126B, ATP5F1D, PPP4R4, DUS3L, CRHBP, ISM1, PYCARD, TUBA4A, PCBD2, BHLHE41, MGMT, RNF212, TNFRSF17, LXN, LRRK2, OLFML1, RBM4B, OXCT2, ARPC2, PFDN1, TLNRD1, SHPK, COX6C, PDSS1, GEMIN7, TACC3, GPRIN1, SLC18B1, MOG, RNF170, APRT, IL1RAPL2, ACYP2, TBCB, LY6E, NT5C, ANAPC11, CEP15, C1orf54, HNRNPM, MRGBP, PSMA1, CA2, PLK4, SNRPF, TIMM8B, TMEM258, KCTD12, MAF, H2BC4, FBXL15, ATG101, CAMK1, GNG11, TMEM223, MRPL24, RASL12, CASP6, DRAP1, TPRKB, APOBR, SERF2, P2RX5, MEIS2, ETV2, AMPD1, OSTC, LMTK3, KPNA2, TRIM69, SEPHS1, PRKCI, PRL, CLDN11, ALKBH2, ISCA2, NDUFAF8, ROPN1L, POLR2H, GFER, MACIR, PDCD1, HINT2, MFAP2, REX1BD, FBXO4, CD14, ATPSCKMT, FKBP1B, GPR160, PHGDH, ASPA, SRD5A3, CENPQ, PAK3, BOP1, HAT1, TTC1, CBX3, CENPX, SVIL, IFT46, CYCS, C16orf95, CPXM2, TRAPPC4, SHISA3, TRIM61, PSMC2, RAB5IF, MZB1, JDP2, MPZ, GPR85, TMCO1, POLE4, NCAM2, CDCP1, CLTB, RHD, CHCHD2, NOC4L, CCDC152, MRGPRX2, SYTL3, LRRC14B, RPL35, PLAC1, CPA4, SLC7A5, RPS21, HES6, FAR2, SLC35E4, ST6GALNAC3, KIF9, ZNF697, CHST2, LRRC45, DNLZ, SAYSD1, NRL, H2BC11, NAP1L5, CNKSR3, DNPH1, MRPS15, CD38, GLYCTK, SPTA1, CENPN, IRF7, EDF1, CCDC51, BOLA2B, SIRT6, CLIC1, PGM2L1, NTS, JPT1, CYBB, PRDX4, UQCRQ, DCHS2, NDUFB7, CD5L, CTU2, NUF2, PSMG3, SLC33A2, SERPINB1, MCM10, FCRLB, MARK1, CDK2AP1, IFI6, CMPK2, GTF2A2, MRPS18A, CHURC1, CRADD, CMC2, CLP1, LRR1, SPC25, ROMO1, NIFK, RUMY4, SLC16A10, PSRC1, GJA3, GPR162, PFDN4, HMGN2, CD1E, RALGPS2, DAD1, PPP3CA, HDGFL1, PHETA2, ATP5PO, HIGD1A, TADA3, CADM1, CDCA3, MACROD2, SRSF1, PPIH
Column: mmc2.xlsx-Up_regulated_genes_FC_2-EnsemblID
Caption: Table S4. List of differentially expressed genes found in transcriptome data

Genes (1830): ZNF101, ALG5, HPGDS, MTFR2, KCNK13, MRPL12, SVBP, COX7B, ANO10, PSMC2, RIDA, ZNF205, RPL35, SHISA8, RCN3, RPUSD1, DDIAS, FIS1, HES4, CD1A, H2AC14, ECE2, PROCR, AP5S1, CFAP20, AMPD1, SLC35E4, NUDT14, FRMD3, XRCC4, TMSB15A, FARSA, SEMA3D, PPP4R4, POLE2, NIFK, PCLAF, MALRD1, TACC3, C19orf25, CASP6, GNG11, ARPC4, H2AZ1, FANCF, COMMD4, KIAA0040, PPP4C, GTF2F2, DDX49, SNRPB2, TMEM70, LRRC31, ALKBH2, GLIS3, NDUFB1, CIAO2B, SELENOW, SLC6A8, CHAF1A, IFI35, POLR3H, GFER, MYO5A, ITGB3BP, PGM2L1, GON7, ISM1, CBX3, UBE2F, OAZ1, TSLIG1, MAF, SHMT2, RASGEF1A, HIP1R, POMGNT2, MOSPD3, PRCP, SLC25A10, PSMA2, PLAC8, ANAPC13, NPM3, ATP5PF, EPHA2, SHOX2, RUSC2, SIX1, FERMT3, PRDX4, EPHX3, HES6, TUBB4B, ACTL10, MBLAC1, GLI1, MZB1, LIN7A, AVEN, TK1, COMMD8, TMEM243, PSMB6, ROPN1L, IRS1, CCND3, GALR2, SPTSSB, ZNF239, BCHE, COMMD9, APRT, VNN1, PCBP3, NDUFA8, XTBD1, MEST, MCM3, PAXX, METRN, AKAP5, ACYP2, NTMT1, C8orf82, ENY2, SLC7A11, INPP5J, CNBD1, NXPH4, SLC2A5, MAIP1, TRMT10A, PLCB4, SYNGR3, DYNLL1, ECSIT, ENAM, ATP5PB, PPP1R16A, SRSF3, CIAO3, NDUFB9, SPCS2, SCN3A, GABRA4, CTU2, SUB1, BCL2L11, YARS2, PCDHGA1, GMNN, TRPS1, SRPX, HACD1, TMEM191B, CACNA1A, MANF, TNFSF4, RASAL2, AVPI1, HMOX2, DCBLD1, DCAF13, CYBB, YDJC, CCL25, BAD, CENPU, RASGRF2, FOXP2, LRR1, CHCHD5, PMM1, GMPR, PHGDH, HYAL2, CLC, FKBP7, CERKL, PNP, SPRY4, OXSM, ULK4, ARMC6, SMN1, SLC33A2, SLFN12, PRDM13, GPR82, DUSP23, MUC13, MAGOHB, GRWD1, THAP12, EFR3B, SLCO2B1, TIPIN, KIF4A, SLIRP, CCR1, METTL25, LTB, PRKCI, CAVIN1, WWOX, LRRK2, BIRC5, KPTN, MRPL21, FABP6, CACNB2, PAK3, RNF157, CD1D, EHF, GDAP1, MRGPRX2, MRPL11, LPAR6, NECAB1, GSX2, SPATA2L, LAGE3, NCF4, SORT1, CLEC2B, PNPLA4, IFNG, CNKSR3, MOB3B, PSMA7, TAF12, PRDM1, ABCB1, KCNA2, AURKA, TASL, ADAMTS1, ADM, GPATCH4, PTCHD1, POLR2G, MNX1, RPL26L1, GPRIN1, EDF1, IFTAP, SPNS2, SVIL, FCRLB, SPAG6, NDUFA6, TGM3, CHPF, PPIB, IRF7, FABP5, ELP6, GTSF1L, CHRAC1, GPR160, EYA4, TOX3, TRIM31, C3AR1, DLG3, FBXL15, MRPL41, DNAJB11, SNX24, ATP5MF, ALG14, OLR1, CYBA, ADAT3, SPON2, ERICH5, GPRC5D, CNIH4, TEX264, LRRIQ3, NAPRT, DERL2, HPDL, SLX9, MRPL22, PLEKHB1, LRRC8D, DIXDC1, IFIT5, GFUS, SDHAF3, RBKS, PCDH18, HAUS1, RPF2, TPRKB, CALHM1, ANXA5, STS, TOP1MT, SF3B6, MRPL36, SNX18, EGFL6, ATP10A, RAPGEF5, EXOSC3, NDUFAF8, MYEOV, MRPL20, PLAC1, WFDC2, RBX1, CST3, MRPL14, PIERCE2, KCTD12, DSCC1, GEMIN6, E2F1, NUGGC, TXN2, TP53I3, NUBP2, MAGEH1, NICOL1, DUS3L, RAB33A, MRPL51, HSPA12B, LRRC4C, TMTC1, HMGB2, EBP, MTG1, BZW1, TMEM145, KIF3C, DNAJC1, CDH2, CHST2, ANAPC15, MRPS6, EAF2, GPT2, FAP, ANG, SFXN4, ZNF730, ANP32E, RAC3, COX5B, CCDC88A, H1-10, MEIS2, TGFBR3, EIF5AL1, ERMN, PMF1, ALOX5AP, USP44, CYP4V2, H3C3, SDHAF2, CTAGE8, GMPPB, COXFA4, FAM229B, SLC22A31, PLD4, DAAM2, DERL3, IFI27L1, TMSB10, KHDRBS2, ALG6, MIX23, H2AZ2, RRP9, DHFR, RPS4X, PLSCR1, EDNRB, ZNRD2, QDPR, ELL2, CACNB3, ADRB2, FAM222A, FBXO5, PTMS, PDIA4, PSMD13, FBLN5, ARPC3, MKKS, TRIM61, ZNF835, KIF6, DNTTIP1, STEAP2, ZNF503, IFITM3, PAQR4, CLEC2D, C1orf122, PYCR3, RRAGD, NMRAL1, BMI1, JPT1, RAB5IF, NAP1L5, BHLHE41, CDCA4, CHMP4C, HSPA5, STAMBPL1, SNRNP25, ZNF771, SPNS3, ELOVL2, ACP3, NCAPH2, ADCY6, HSD17B10, POMP, MYCBP, INIP, DNAJC8, SLC2A13, LHFPL3, PFDN4, WARS1, DEPDC1B, CENPQ, CES3, PLEKHG5, EIF4EBP1, FTH1, PDSS1, PTPRN2, HOXB6, PCMT1, MRPL52, CENPX, MRPL37, MRPS31, MAN2A1, LRRC14B, SHCBP1, PTGER2, RNF212, CLIC1, SPRYD3, DRAP1, CYB5R4, LMNB1, FEZ1, BMP6, TSPAN9, POLR1C, NRGN, PLEKHG7, DAD1, ZNF653, RASGRP3, LARGE2, ST6GALNAC3, H2AC19, ST3GAL5, PYHIN1, CCDC152, GUK1, TSFM, PDE3B, PHYHIPL, CMC2, NTS, GPN3, SNRNP27, C6orf52, PDGFD, SLC39A3, GTF3C6, RCC1, DOCK3, NSMCE4A, HMMR, SFXN2, CCR2, CRIPT, ATG101, PDGFB, COMTD1, POP7, ERC2, ABLIM3, CREM, H1-2, LXN, LCTL, R3HCC1, TMEM160, PHETA2, SPATA45, RFX2, PXDN, RLN2, IFI27, REX1BD, RPL41, NGLY1, NFIB, TSEN54, BTG2, CRHBP, CRLS1, FZD1, SDF2L1, RAB30, RHCG, RASL12, GTF2A2, INKA1, NEXN, ARHGAP23, HOXB5, RPL22L1, NXT1, PNO1, ZSWIM7, MRPS9, CASKIN2, ROBO3, PTPRG, GCSH, UBE2J1, TMEM9, PRR19, SPTBN5, ZNF704, PLAAT4, NOL7, RPL13A, F2RL1, RABEPK, UBE2C, TMEM163, SSBP1, CCDC85B, MTTP, WDR18, RANBP1, BAG2, GADD45GIP1, TRIB3, LGALS14, TRMO, SAYSD1, CALHM3, GDA, ATP8B1, TRIM63, CDKN2D, APOL6, PCK2, CCNB1, PLXDC2, XCR1, TRIM21, GEMIN7, CKS1B, TTC5, CBS, PNCK, CDC20, NDUFS3, PARP12, HMBS, CPXM2, CD200R1, TYROBP, MYLK2, MACIR, PLS1, GPR162, NDFIP1, PIR, MILR1, UHRF1, TEDC2, H3C2, IL18, TPGS1, CHEK1, SPC24, ZNF80, FUOM, SNX3, TMA7, LMO2, MSL3, NCAM2, PARK7, IMP3, MRPL13, TEDC1, MED6, ZBTB17, NT5C3A, MPV17L2, PPCDC, UBE2E1, TRIM2, COA6, MARK1, MRPS15, ARK2C, ABRACL, ISCA2, LY6E, ATP5MJ, ZNF154, SIAH2, BFSP2, RPP40, CCDC80, ELOB, ADGRE1, SDSL, RPS9, SEC11C, NT5C1A, HASPIN, SPTA1, ANXA1, CD79B, MAP2K6, MYBPC2, MTRES1, ST8SIA5, TMEM141, ASPH, PTRHD1, MSRB1, CCDC167, TINAG, PIN1, ALDH1L2, SLC27A5, COMMD5, SNRPE, UBE2T, FAIM, PDF, CLPB, HNRNPAB, ARPC5L, CDK14, BTN1A1, SLC44A1, LOXL2, MPP1, KLKB1, PSAT1, CASP3, TSEN15, NTN1, RDH14, PELI2, MOXD1, CXCL13, TLNRD1, FBXO2, ESR2, ASGR1, NAGS, SYK, CISD2, NDUFAF1, TRIP13, HOXB7, SSC4D, SH2D1A, TBX21, RABAC1, DPP3, MRPL57, SAPCD2, TNNI2, RNF180, AP1S2, COL1A2, BOLA3, UQCR11, DECR1, RSAD2, NMRK1, LMO3, TMSB4X, JDP2, SERPIND1, NAA38, RNASEH2C, C1GALT1, SRP19, BICC1, SELENOP, ZBP1, PSMB8, UQCC3, MCTS1, APOBR, SOCS2, DTD2, BRIX1, PAX8, FGF8, LSM6, LRRIQ4, NDUFB2, RUMY3, RPP25L, NDC80, GZMB, H2AC8, ANXA2, NOP16, SLC6A9, CDCA5, IFI27L2, PPM1E, NMB, SNRPF, ADAP1, TMEM53, TIMD4, RECQL4, SLC39A4, PYM1, ARHGAP42, SLC4A10, CCDC51, NEDD8, FRK, STUB1, PARD6A, PHB1, DNAJC6, GNB1L, GPR85, PAX3, PRMT1, MMP7, DNAJC19, AURKAIP1, MRPL48, PRICKLE1, LIPT2, DGKG, FDXACB1, ZNF467, MRPL54, SERF2, ELAC1, PDE10A, ANKRD30B, HID1, ITM2C, CHST15, SLC19A1, PLK4, MCRIP1, FBXO4, SLC7A5, CORO1A, CHMP6, THOC6, CYRIB, MEA1, SUV39H1, CD14, TCL1A, PRELID2, ARPC2, CREB3, FCRL5, WNT10A, COQ3, CCDC71, LAP3, TNFRSF17, LGALS3BP, CD1E, SH2B2, EFNA4, ERP29, TSLP, NEIL3, STYK1, CLPP, CISD1, TRIB1, CFD, SOX4, RNF217, TBX15, KHK, GCNT4, RNF25, ACTN1, ASPHD2, ALDH16A1, IPCEF1, NABP2, CCL3, POP4, GAS2, VASN, ITGB1BP1, TOR2A, ZFAND2B, RFC4, CTU1, POC1A, PSMG1, ITGB8, SCN9A, AIM2, TM7SF2, MNAT1, EVI2A, ME1, CCL1, DTHD1, PRR7, PIMREG, ZNF233, ISL2, HMGN2, EIF2B2, FCER1G, FJX1, TMED1, KBTBD8, DBN1, CYC1, SPRN, GGH, DOHH, LOC102724159, ADH5, P2RY1, IFT46, RNASEH2A, MPDU1, ZNHIT2, CAMK2D, GBP1, UPP1, HIGD1A, NOC4L, CIP2A, SLC35B1, CEND1, MRPL1, GLIPR2, SNRPC, SEMA3E, CD5L, KLHDC7B, PTRH2, C1QL4, DUSP12, PTHLH, DNAJC30, POLR1G, LRP2, HRAS, NCAPG, MRPL17, TADA3, WDR4, IFITM1, NANS, RASSF6, PARL, IMMP1L, MYH7, MRM3, H1-5, PPIA, NUP35, SERPINB1, FCRL3, SDHAF1, CTXN1, NME1, ABTB2, HAUS8, COXFA4L2, RRS1, MRPL44, H4C14, KPNA2, H2AX, FCRL1, BCL6B, SIVA1, POLE4, ASF1A, FAM174C, FAM89B, CRADD, LAG3, LAMTOR2, NDUFS6, BICDL1, KIF9, LLGL1, NFKBIB, H4C11, MCM4, RSPH1, POP5, SF3B5, MACROD2, MAD2L1BP, NOVA1, MICOS13, CENPS, TRAPPC2L, PKM, HMGB1, CCR9, UBE3D, CD276, MYBL2, NAPSA, RALGPS2, ELAVL2, MIXL1, EIF6, SYCP2L, POLR2H, TALDO1, MND1, MRTO4, UBE2M, PSMB9, BNIP1, UCHL3, BCAR3, ANKRD6, IFT25, HAPLN3, SPA17, PHF5A, ITPKA, BAG1, SHROOM3, FAAP20, DENND5B, PI4K2B, FAM107B, GET3, CLP1, LENG1, PLK1, SRPK3, ZWILCH, ILF2, MRPS2, RND3, XKRX, APOBEC3B, MELK, CCR10, CADPS2, AR, PA2G4, CENPA, CDKN3, COL9A3, ADISSP, IGSF8, FEN1, ZNF681, ABCB9, AURKB, OSTC, NETO2, BYSL, ENDOD1, FIBP, LRRC20, RTN4IP1, RABIF, ATAD3A, LRRC61, MRGBP, TSR3, MFAP2, ATP5MG, CENPM, PIGR, TNFSF10, VPREB3, VAMP8, CDK2AP1, PCDHGA2, DCTPP1, POP1, NDUFA11, SLC18B1, ATP5F1D, SRSF1, TRMT112, ATP5ME, HMHB1, RRP7A, HSPBP1, BLOC1S4, RPS19BP1, SNRPB, C16orf95, MCM10, IFIT1, COPS9, SCML4, PRDX5, MEX3D, NT5C, PIGW, JCHAIN, INSIG1, H2AC20, LAPTM4B, ZNF22, RSPH14, GALK1, POMC, GALNT5, H3-3A, HIRA, RTKN2, TRUB2, EMC6, SAC3D1, STEAP1, PYCARD, MATK, MICOS10, EMILIN1, AKR1B1, MRPL40, RB1, ARF5, FXN, SKA1, APOO, STC2, SYCE3, PUS1, MRPL27, ROMO1, TENT5C, GTF2E2, DCTN6, JUP, TOMM40, INHBE, CYCS, MRPS33, C6orf141, FBXL6, TRMT10C, RTP4, TMEM52B, RPIA, TMEM109, NDUFB7, CKS2, HSBP1, CD320, PSMA8, KLF2, GNAL, TWF2, UTP3, UQCRFS1, COX6A1, MED11, FOXC1, P2RX5, KCNK1, PHF14, CCR5, DHRS9, MRPS34, GIPC1, FDX1, H2BC11, ELAVL4, CHODL, B3GALT6, UBE2S, ORC1, COA3, RBM4B, LNP1, SKA3, SLC27A4, ARHGEF19, EBPL, RGCC, TNFSF11, APOM, SUCNR1, PFDN1, DUSP5, BHLHA15, RAD51, MIS18A, ZNF524, PUF60, SNRPD1, SHPK, FAR2, CCNA2, CHAC2, DLGAP1, ITPA, SLFN12L, IL19, GRM8, TXNDC5, SERPING1, CCR3, SLC25A19, TECTA, TRIM69, LYRM4, MOG, CUEDC1, MRPL18, GALNT3, SETMAR, LANCL2, SRM, HS2ST1, IFI44, RBM7, MRPS26, RUMY4, C1D, BLVRB, NDUFAF2, CA13, HMGN5, ABHD14A, CHCHD1, TIMM17B, UBE2N, VPS29, ZNF428, C8orf88, MAGIX, MRPL34, OTX1, JAML, PSMB3, FKBP11, CD1C, HSDL1, MRPL58, IMPDH1, NAV1, SCAND1, TIMM13, GBP3, BANF1, UCHL1, ARPC1B, SLC16A6, H2AC16, DNAH8, CENPV, CDKN2A, AKAP3, LDLRAP1, EID2, GNG8, SNTB1, PSTPIP1, NAA10, THEMIS, MRPS12, C17orf107, PAFAH1B3, SELL, PSMA1, PGCKA1, UBXN8, COX5A, FAM13C, MESD, SPATS2L, RAN, SPRYD4, CISH, PDCD1, PTPA, CENPW, SRMS, STEAP1B, IFITM2, SLC52A2, CLVS1, PINX1, SPC25, SEC61G, MRPS14, MRPL47, AQP3, TGIF1, OIP5, ANKDD1B, HAGHL, LSM5, GBP5, MRPL15, SPTBN2, CMPK2, C2orf76, RPS12, CDC45, TUBA1A, TIMM17A, PDE8B, ATP5F1C, PES1, MACC1, CDK1, XK, CAVIN2, EPHA4, MAGOH, ATP5PO, ST14, SIRT6, TMED9, FBL, FNIP2, KIF2C, XPNPEP2, SKA2, MYOF, MCM5, CLTB, SELENOK, GPR161, KIF22, HMGB3, FKBP1B, NDUFS5, ZWINT, PLEKHA7, KISS1R, TMEM256, ATP6V0B, MOCS1, DNLZ, GNB4, MEI1, YIF1B, DCUN1D5, EYA1, TOE1, GJA3, GMPPA, COA4, TMEM132A, ZNF443, NINL, NRL, ALG1, PDCL3, LAMTOR1, TMCO1, PIN4, GLRX, QPCT, ELOC, USP6NL, TYRP1, ASNS, TPK1, PRDX2, OTOGL, CDC26, SP140, PPP2R3A, GINS2, SLC38A5, PPP2R1B, TMEM223, H4C8, HMGN1, UNC13B, HMG20B, MED31, PTPRK, CHAC1, AK6, GSTO1, ACVR1B, SS18L2, KCNQ2, ASPA, SEPHS1, CHIA, NUDT1, DHRS3, FRMD5, LSM7, ANTXR2, KCNQ5, FKBPL, PRSS21, KBTBD3, IL17A, TMEM102, CSTA, LRMDA, MPC2, ZNF511, HAT1, C12orf60, CCNB2, CBR1, MTCH2, PLEKHO1, FANCC, ATPSCKMT, DLGAP5, ABCA8, RBPJL, HDDC3, LYLDT1, GTF3A, ENG, THAP7, TPST2, SAAL1, S100A10, MRPL28, TNFAIP8, NME7, MESP1, POLR2J, NRP1, PAGR1, GALNTL6, TMEM198, OSBPL6, TRNP1, TRPC1, NUP37, MUC12, CADM1, SNRPG, CEP55, HNF1B, DBI, SMPDL3A, NTHL1, ASS1, DNPH1, ERVV-1, TUSC2, SNRPD2, IL6, H2BC9, HILPDA, ZNF831, SELENOM, FLT1, EEF1AKMT1, BCL11A, LIAT1, BATF2, C1orf54, BCL2A1, MAB21L1, PSMG3, MRPS28, CD101, SPOCK3, CHCHD2, OR2B6, ISOC2, GAR1, UGT8, LOX, ZNF726, SRP9, IL1RAPL2, VPS37B, YEATS4, PRADC1, SAP30, C9orf40, IDO1, SSR4, STXBP6, IBA57, MRPS18C, AP2S1, LMAN2, SAMD7, COQ2, UBALD2, S1PR4, TRMT61A, CALHM6, FCRL2, AP1S1, BLOC1S1, JAM3, ARL3, CHRNA10, EMG1, NDUFB3, ADCK5, LAMB2, C1QBP, DNAJC22, GIPC2, ESPNL, PANO1, KREMEN2, DCHS2, PSMA3, TXNDC17, ARSD, ZNF787, DDX39A, PSMC3, TLR4, SH2D3A, RHEX, CCT2, CCDC12, GTPBP8, SLC2A4RG, HCAR3, C11orf24, H3C8, AGMAT, BID, PLAAT2, FBXO6, DIPK1A, RCBTB2, LMTK3, MBD3, CRELD2, TMEM208, RUVBL2, CEP70, SAMHD1, UQCRQ, ATP5MC3, ENSA, LAMTOR4, ADAMTS5, ABT1, FADD, GLRX5, IER3IP1, DCXR, LYL1, ABHD11, NDUFC2, DNAJC12, EDIL3, CA2, CYSLTR2, GMFG, RFC3, VASP, SLC25A5, CDCA3, ALG8, ZNF595, TSTD1, MYL6, TSTD3P, MAD2L2, MRPL46, GCAT, IL12A, PTPRQ, ANGPTL1, HBD, MAD2L1, GFI1, METTL27, TBL1X, MYF6, GPAT3, PCOLCE, PHF23, MGMT, MAPKAPK3, NOP10, SCAMP5, RPS21, GLRX2, HELLS, LIMD2, CA11, NHP2, CRIP1, GMDS, AQP9, DMAC1, PTS, ALG1L2, PCBD2, TSSC4, TMC5, ZBTB42, FOXF2, MPZ, NUTF2, S100Z, NPAS4, ATP5F1E, TIMM8A, TUBA1B, ADPRHL1, AUNIP, GREM2, LMO4, MYDGF, CCL4, ANTKMT, ZDHHC15, POLR3B, PKMYT1, PBK, PTAFR, SIT1, FGFBP3, GNAZ, HGF, MAP1B, SRD5A3, PPARG, TIMM10, IFI6, COPE, DTD1, GEMIN2, OGG1, CEP15, LRRC45, HINT2, CEBPB, ERH, NDUFAF4, MED30, ZNF572, WWTR1, CHN1, NUDT4, FGL2, AJUBA, MRPL4, NQO1, ZNF93, PDLIM2, COX6C, ITGAE, MYL4, FAM111B, H2BC17, CYB561D2, SSNA1, OXCT2, SPIC, TXN, ERICH3, BLM, ANAPC11, TIMM8B, FKBP2, CHURC1, ISG20, B3GLCT, PITX1, PSMD8, PLG, TST, P2RX1, PPIL1, CDK2AP2, SIGIRR, IL17RE, DNAJC5B, CFL1, NAT14, TTC1, CHST7, PPP3CA, CDC6, PCED1B, SGIP1, HPSE, BSPRY, SUPT3H, TAF1B, IL12RB1, FAM78B, KCNRG, NDUFA12, MRPL24, CNGB3, BCL2L12, CD180, WDR41, ISG15, CISD3, TMEM119, MSC, EEF1E1, ZNF697, LLGL2, ODC1, SEPTIN4, PRELID1, PUDP, NUF2, RRM2, GAP43, RAMAC, TRAT1, CD38, CMTM8, MON1A, ATP5MC1, ZNF688, MRPS22, PPIH, ERICH2, TMEM154, PSRC1, SSR2, RNASEH2B, CAMK1, CDKN2C, H2AC6, ASRGL1, NSMCE2, TUBA4A, CD2BP2, TXNDC9, UQCC4, ACP5, MRPS18A, RWDD2B, B4GALNT4, KIFC1, FCAMR, SGO1, TPD52L1, CDCP1, ZNF714, CA8, TRIR, SHISA3, ALDH2, RTN2, PSMB1, EIF5A, TAFA2, GCDH, ITGA11, ST3GAL4, MRM1, IL10, NCOA1, SURF2, MPG, CENPN, ERCC6L, LSM10, COMMD3, FA2H, SASH1, EPB41L4A, MTDH, TG, DGCR6L, COX7A2, RETREG1, EGLN3, LSM4, SCO2, EXOSC8, ALYREF, JAKMIP2, XBP1, SCIN, DUT, C11orf71, GLMN, ELOVL7, CEMIP2, E2F2, TPTE2, UQCC2, TMEM156, ECHDC1, POLR2L, MCUB, MRPS23, EEF2KMT, ITM2B, PSMA4, HAPLN1, GLYATL2, OLFML1, GSDMD, EDN1, MICU2, JOSD2, CCDC198, HNRNPM, C21orf91, EMC10, AGPAT2, MCTP2, PMVK, ACRV1, PSMD14, GINS3, CPA4, PIK3R3, ERBB4, BIK, GSTA4, LSM3, PPP1R14B, NDUFAB1, OASL, GFOD2, F2R, ATP9A, TMT1A, KCNK6, TRAM1L1, TXNL4A, ZNF577, LAMP5, F12, DESI1, SRPRB, MTSS1, KCNK2, TMEM126A, DTYMK, FARS2, MKRN3, ZNF823, FSD1, LRRC1, SLC16A10, KLHL13, FCRLA, RBM42, RUFY4, KCNA3, CCDC124, RRAS, CBX2, FCRL4, TNS3, NLRP7, HDGFL1, SNAI3, PLAC8L1, TLR2, TCERG1L, DNAJC15, GLYCTK, SLC51B, TMEM126B, TBCB, RELL2, ABCG2, B9D1, SLC2A8, UBL5, TFB1M, MCAT, NDUFB6, SYTL3, AXDND1, UNC93B1, PUSL1, HOXB2, CAMP, RPA3, PRL, MNDA, SH3BGRL2, WASHC3, ETV2, PLEKHH3, IDH1, AGA, PXMP2, SEC61B, NOSIP
Column: mmc2.xlsx-Up_regulated_genes_FC_2-Symbol
Caption: Table S4. List of differentially expressed genes found in transcriptome data

Paper: PMC9092267 (part 2 of 3)
